Gene lists read by software from the paper's tables and supplementary files (Rummagene). Names were converted to human gene symbols, whatever the organism studied; row order is not kept.

Genes (133): CTRB1 GATA3 KLHL14 FEZ1 ARHGEF33 REEP2 HOXD4 PRAC2 HHEX NOX1 LRRC4B POU2F1 SYT11 SERPINB3 CDH17 ASGR1 CTSB MCU INS SFTPB ZBTB7A ITIH1 SFN TRABD2A PKD2 CDX2 XBP1 CTNND2 BRI3BP APLP2 GATA6 LCN12 FBXO17 ZBED2 NKX3-1 CACNG7 TMEM140 FFAR1 ASGR2 STX18 FOXL1 TRPS1 TSHR NAPSA TMPRSS2 SERPINA10 PPARG CTRB2 GPA33 SFTPA1 GPR27 ADIRF UPK1A IRX5 LMX1B CTRC KCNK15 CCDC198 SFTA2 VTN CENPW CHST4 DLX5 BCAM KRT7 STEAP2 TFAP2A PNLIPRP1 APOC2 KLK3 GJB5 GPR35 SERPINB4 DAPK2 ZNF503 ROS1 XAGE1B DAB2 UPK2 KRT5 BAALC ICAM1 CDC42EP1 SLC35D4 KRT14 ZFP92 LPCAT1 MUC15 PLA2G2F GPM6B DLX6 SLC3A1 SLC45A3 BNC1 CNDP2 SNCG PPP2R2B PKP1 CCNJL APOB WT1 NKX2-1 TBC1D9 NPC2 SLC22A2 VIL1 CYSTM1 KRT6B GNL3L RASIP1 GALNT14 RDH11 PROC PRLR CDX1 EFHD1 KLK2 HOXB13 ZFPM1 CASR KLK4 SOX17 AMBP SHCBP1L SLC28A1 KRT6A SMC1B EPS8L3 F2 LAMP3 ASRGL1 GRHL3 HEPH
Column: Table_2.xlsx-genes_from_100_cvs-CV27

Genes (134): STX18 HOXD4 GATA6 SMC1B CTNND2 PKD2 LAMP3 PKP1 VTN GPA33 PRAC2 CNDP2 CTRB1 SYT11 TMEM140 PLA2G2F SOX17 SFTA2 SERPINB3 APOC2 RUBCNL PRLR PPP2R2B KLK4 EFHD1 ASGR1 BRI3BP ZBED2 ZBTB7A TSHR KLK3 GATA3 LRRC4B SFTPB CTSB IRX5 ASGR2 XBP1 KRT14 CENPW NOX1 KLK2 SLC35D4 PIAS1 SNCG PNLIPRP1 GPM6B HOXB13 NPC2 LMX1B CASR TMPRSS2 HHEX INS SLC45A3 AMBP TFAP2A QKI DLX5 ICAM1 SLC3A1 CDC42EP1 ADIRF CCDC198 ROS1 KRT6B GPR27 NAPSA SFN APOB GRHL3 HEPH KRT7 GALNT14 NBPF15 PROC ASRGL1 LPCAT1 ZFPM1 TRPS1 ZFP92 EPHX3 UPK1A STEAP2 TRABD2A BNC1 KLHL14 CDX1 CDX2 PRSS3 POU2F1 TRPV6 SLC28A1 PPARG SERPINB4 NKX2-1 KCNK15 VIL1 GPR35 SLC22A2 CTRB2 DAPK2 FOXL1 F2 NKX3-1 SFTPA2 GJB5 APLP2 DAB2 FEZ1 SFTPA1 WT1 SERPINA10 TBC1D9 BCAM CCNJL TAF3 KRT5 KRT6A UPK2 GNL3L REEP2 CELA2B FBXO17 LCN12 CDH17 ITIH1 SHCBP1L DLX6 FFAR1 ZNF503 MUC15 CACNG7 RASIP1
Column: Table_2.xlsx-genes_from_100_cvs-CV28

Genes (134): GPR27 SLC45A3 UPK1A MUC15 NFATC2 CACNG7 PROC NOX1 DAPK2 TBC1D9 SMC1B ZBTB7A CDC42EP1 KRT14 UPK2 LAMP3 SERPINB4 CDH17 BNC1 SERPINA10 GATA3 KLHL14 GNL3L KRT7 ZNF552 GJB5 KCNK15 SLC3A1 PLA2G2F CTNND2 SLC35D4 TMEM140 CCNJL KLK2 FFAR1 GALNT14 POU2F1 NKX3-1 SYT11 SFTPA2 ASGR2 DAB2 STEAP2 F2 TRPV6 WT1 PKD2 APLP2 REEP2 SERPINB3 SNCG INS TMPRSS2 XBP1 PKP1 CPA2 HOXD4 SOX17 DLX5 FEZ1 GRHL3 ASRGL1 FBXO17 AMBP PNLIPRP1 NPC2 EFHD1 TSHR DLX6 PSMC3IP CTRB2 ADIRF RASIP1 GPM6B GPR35 TRPS1 PPP2R2B GATA6 SFTPA1 ZNF503 EPS8L3 HHEX APOC2 CDX1 BRI3BP SFTA2 NKX2-1 ZFPM1 CHST4 IRX5 KRT5 CTSB FOXL1 ROS1 ICAM1 ASGR1 HEPH CASR ITIH1 ZBED2 CTRB1 LRRC4B VTN PPARG LPCAT1 BCAM SLC22A2 VIL1 SHCBP1L CNDP2 KRT6B CCDC198 SLC28A1 HOXB13 KLK4 PRAC2 PIAS1 TRABD2A PRLR CDX2 GPA33 STX18 NAPSA LCN12 NBPF15 KRT6A ZFP92 CENPW LMX1B BAALC SFN APOB KLK3 SFTPB
Column: Table_2.xlsx-genes_from_100_cvs-CV29

Genes (134): KLK2 PLA2G2F ICAM1 PSMC3IP STX18 SLC22A2 POU2F1 CACNG7 KRT7 LPCAT1 ITIH1 ADIRF SLC35D4 SNCG CUZD1 SFTPB MSX1 HEPH GALNT14 SERPINB3 IRX5 KRT6A DLX6 STEAP2 NOX1 SMC1B GPR27 GPA33 MUC15 CTRB1 SFTPD TBC1D9 KLK3 MCU CCNJL SLC3A1 TARP CASR PROC FEZ1 XBP1 CDH17 SHCBP1L RASIP1 SOX17 UPK2 LCN12 PNLIPRP1 GJB5 SERPINA10 HOXB13 PPARG KLHL14 BRI3BP BCAM NKX2-1 NFATC2 ASRGL1 TRPS1 NKX3-1 BAALC UPK1A CNDP2 TFAP2A KRT6B ZNF503 SERPINB4 ASGR2 INS HOXD4 REEP2 PRAC2 GNL3L SFTPA1 DAB2 LAMP3 FBXO17 NPC2 EFHD1 F2 RNF43 SLC16A4 PPP2R2B VTN ROS1 DLX5 SFN GRHL3 CDX2 TAF3 SLC28A1 GATA6 LRRC4B GPM6A KRT5 LMX1B BNC1 ZFPM1 CDX1 CTSB KRT14 NAPSA GPR35 KCNK15 CTRB2 VIL1 PKP1 TSHR TMPRSS2 SYT11 TMEM140 GPM6B SFTA2 TRABD2A ZBED2 APLP2 CCDC198 FOXL1 KLK4 AMBP APOC2 HHEX ZBTB7A ZFP92 ARHGEF33 PRLR ARHGAP23 ASGR1 GATA3 DAPK2 SLC45A3 WT1 PRSS3 APOB
Column: Table_2.xlsx-genes_from_100_cvs-CV30

Genes (134): INS PNLIPRP1 MUC15 PRSS3 GPA33 TSHR F2 SNCG XBP1 HOXD4 CDX1 CTNND2 SLC45A3 CCDC198 STEAP2 AMBP CCNJL PPP2R2B ZFPM1 GRHL3 NPC2 SHCBP1L SYT11 GPR27 EFHD1 GPM6B ZBED2 SMC1B NKX3-1 HEPH KRT6B TFAP2A IRX5 GJB5 DLX6 CHST4 POU2F1 CACNG7 CASR BCAM SERPINB3 KRT7 NFATC2 HOXB13 ZFP92 ASGR1 PPARG CDC42EP1 SLC22A2 ARHGEF33 TBX5 MCU FBXO17 DLX5 FEZ1 VIL1 ADIRF CNDP2 ICAM1 APOC2 GALNT14 TMEM140 PROC ASRGL1 ASGR2 QKI DAB2 LRRC4B SLC35D4 KCNK15 PKP1 LPCAT1 SFTPB SLC3A1 TMPRSS2 SOX17 GNL3L TRPV6 PSMC3IP CTRB1 PKD2 PLA2G2F NOX1 KRT5 SERPINA10 RASIP1 APOB LAMP3 KLK3 PRLR APLP2 SLC28A1 BRI3BP SERPINB4 MSX1 VTN LCN12 FFAR1 NKX2-1 CDH17 SFTA2 STX18 SFTPA1 CTRB2 ITIH1 CDX2 TRABD2A GATA6 PRAC2 DAPK2 WT1 TBC1D9 KRT6A CTSB REEP2 NAPSA LMX1B GATA3 RNF43 ARHGAP23 HHEX GPR35 KLK4 KLK2 FOXL1 KRT14 KLHL14 ZNF503 SFN BNC1 ZBTB7A TRPS1 UPK2 ROS1
Column: Table_2.xlsx-genes_from_100_cvs-CV31

Genes (133): POU2F1 GPR27 KLHL14 ZNF552 SLC45A3 XBP1 TRABD2A TBC1D9 LAMP3 ZBTB7A PKP1 NKX3-1 NAPSA DLX5 CTRB1 CHST4 CTSB SERPINB3 SFTPB KLK3 NPC2 ASGR2 GPM6B CCDC198 CTRC DLX6 ASGR1 HEPH ZNF503 RASIP1 SHCBP1L FBXO17 UPK2 CTRB2 NOX1 GJB5 SLC3A1 KLK2 LPCAT1 IRX5 STX18 KLK4 ARHGEF33 TMPRSS2 SLC22A2 BAALC GALNT14 CDX2 VTN SOX17 GRHL3 SNCG APOC2 HOXD4 MCU TMEM140 SERPINA10 UPK1A CDH17 CASR SLC28A1 INS SERPINB4 SFN LRRC4B CACNG7 VIL1 CDX1 HHEX ZFP92 GPA33 KRT6A EFHD1 CELA2B CDC42EP1 SMC1B CENPW ASRGL1 TRPS1 ITIH1 PLA2G2F BRI3BP ROS1 FEZ1 KRT14 PROC F2 ZFPM1 DAPK2 FSCN2 CCNJL ARHGAP23 WT1 STEAP2 PKD2 PPARG KRT6B SFTA2 RUBCNL GNL3L SFTPA2 PRLR CNDP2 HOXB13 AMBP APLP2 REEP2 KRT5 SLC35D4 LMX1B TARP FFAR1 BNC1 SYT11 DAB2 FOXL1 TSHR GPM6A LCN12 ADIRF GPR35 PPP2R2B TRPV6 BCAM GATA6 MUC15 GATA3 NFATC2 APOB ICAM1 ZBED2 SFTPA1 KCNK15
Column: Table_2.xlsx-genes_from_100_cvs-CV32

Genes (133): POU2F1 NAPSA NOX1 TFAP2A GPR35 CDX2 PRAC2 FEZ1 APOC2 KLK2 CTRB2 NKX2-1 UPK1A KLK3 CTRB1 RASIP1 SYT11 DAPK2 EPS8L3 TMPRSS2 GPA33 AMBP GCG UPK2 SNCG CDH17 KRT7 SOX17 PKP1 CUZD1 LMX1B MUC15 TRPS1 SLC35D4 CASR CDC42EP1 LAMP3 FFAR1 MCU QKI FOXL1 HOXD4 NFATC2 ZNF503 KLHL14 SERPINA10 SERPINB3 KLK4 WT1 STX18 DAB2 PLA2G2F SLC16A4 VIL1 ADIRF GPR27 HOXB13 TSHR SFTPB GRHL3 STEAP2 ASRGL1 SMC1B BAALC KRT5 INS ASGR1 CTSB VTN GPM6B CCNJL SFTPA2 LRRC4B TRABD2A F2 SHCBP1L ZBED2 APOH PPARG HHEX ZFPM1 SLC22A2 SLC45A3 FBXO17 GNL3L ROS1 BRI3BP ICAM1 PRAC1 ZBTB7A LCN12 GATA3 GALNT14 SFTPA1 CENPW ASGR2 PPP2R2B KCNK15 CNDP2 REEP2 KRT14 EFHD1 TBC1D9 ITIH1 EPHX3 PROC LPCAT1 CCDC198 SLC3A1 PNLIPRP1 ZFP92 XBP1 HEPH CACNG7 CDX1 DLX6 PRAME NPC2 SFN RBM38 GATA6 SLC28A1 TMEM140 APLP2 KRT6A PRLR IRX5 GJB5 SERPINB4 NKX3-1 DLX5 BNC1 SFTA2
Column: Table_2.xlsx-genes_from_100_cvs-CV33

Genes (135): GALNT14 NKX3-1 PLA2G1B SYT11 DAPK2 FOXL1 EFHD1 SOX17 UPK1A TBX5 POU2F1 F2 PKP1 SFTA2 PRAME SFN SERPINA10 DAB2 HOXB13 EPS8L3 ARHGAP23 PNLIPRP1 GRHL3 STX18 PPARG SLC22A2 PRAC2 CENPW SLC45A3 TMPRSS2 AMBP STEAP2 KLK4 ZFP92 INS ASGR1 XBP1 CDX1 HEPH CPA2 CTNND2 ZBTB7A SHCBP1L KLK2 ICAM1 GATA6 CTSB SERPINB3 CACNG7 GPR35 GATA3 CTRB2 LCN12 PROC ITIH1 ZNF503 SERPINB4 HOXD4 GNL3L SFTPB GPR27 FBXO17 GJB5 KLK3 KRT7 DLX5 TBC1D9 BNC1 GPM6B APLP2 ADIRF TRPS1 DLX6 CCNJL ASGR2 BCAM KRT6B LRRC4B CNDP2 FEZ1 NOX1 SLC28A1 TRABD2A SLC35D4 ASRGL1 CDH17 SNCG TSHR APOH CCDC198 LPCAT1 NAPSA NFATC2 KRT14 CASR KLHL14 MUC15 SMC1B PIAS1 SLC16A4 VIL1 KCNK15 PRLR TMEM140 REEP2 NPC2 MCU SFTPA1 LMX1B KRT6A VTN PSMC3IP SLC3A1 PPP2R2B TFAP2A ROS1 LAMP3 IRX5 KRT5 CTRB1 WT1 FFAR1 APOC2 HHEX CDX2 ZBED2 ZFPM1 BAALC UPK2 PLA2G2F GPA33 NKX2-1 TARP BRI3BP RASIP1
Column: Table_2.xlsx-genes_from_100_cvs-CV34

Genes (135): MCU SLC22A2 NBPF15 KCNK15 CTRB2 KLK3 SMC1B GPR27 KRT14 PRLR INS CCNJL TRABD2A APLP2 DAPK2 ZBTB7A SNCG HHEX CTNND2 IRX5 SLC37A4 SOX17 HEPH TRPV6 SERPINA10 HOXD4 FBXO17 SLC35D4 GPM6A TMEM140 BRI3BP GNL3L KRT6A SLC28A1 STEAP2 CASR STX18 DLX6 SERPINB3 ZFPM1 TBC1D9 SFN LAMP3 CHST4 ASGR2 FFAR1 KRT5 ZFP92 CNDP2 ZBED2 WT1 HOXB13 CTRB1 XAGE1B CDX2 F2 CDX1 KLK4 VTN XBP1 LRRC4B VIL1 SHCBP1L CDH17 CACNG7 PNLIPRP1 SERPIND1 PLA2G2F CCDC198 ASRGL1 ICAM1 KLK2 APOC2 SERPINB4 SFTPB EFHD1 PROC BNC1 KLHL14 TMPRSS2 DAB2 PPARG AMBP NKX3-1 FEZ1 PRAC2 KRT6B GPA33 GJB5 SLC3A1 LMX1B RASIP1 REEP2 GPM6B CUZD1 CTSB UPK2 LPCAT1 ASGR1 NOX1 GALNT14 GATA3 ITIH1 LCN12 TRPS1 TFAP2A PSMC3IP GATA6 ADIRF NPC2 SFTPD BCAM CENPW ZNF503 UPK1A SYT11 SFTA2 DLX5 FOXL1 PPP2R2B TSHR CDC42EP1 GPR35 POU2F1 SNX31 KRT7 PKP1 SLC45A3 NKX2-1 GRHL3 NFATC2 ROS1 NAPSA MUC15 EPS8L3
Column: Table_2.xlsx-genes_from_100_cvs-CV35

Genes (135): CTRB1 NAPSA ZBTB7A SFTPB ICAM1 BCAM CTSB FEZ1 ASRGL1 WT1 KCNK15 ITIH1 F2 DLX5 MCU APLP2 SERPINB3 GRHL3 KLK4 FBXO17 CUZD1 SFTA2 LCN12 NKX2-1 CDX1 EPS8L3 REEP2 CNDP2 CASR INS ROS1 VTN PPARG GPA33 GPR27 HHEX SLC35D4 LPCAT1 HOXD4 KRT6B KRT7 PPP2R2B NKX3-1 GALNT14 KLK2 TRABD2A GATA6 LAMP3 CYSTM1 SOX17 GATA3 TMPRSS2 STX18 TFAP2A SLC22A2 CACNG7 TBC1D9 TMEM140 CCDC198 ASGR1 PRAC2 GNL3L SERPINA10 KRT5 ZFP92 UPK2 TRPV6 GPR35 CENPW CTNND2 ASGR2 CCNJL DAPK2 EFHD1 SYT11 TSHR HEPH DAB2 LMX1B KLK3 UPK1A APOB SLC45A3 SERPINB4 SLC3A1 BAALC ZFPM1 ARHGAP23 STEAP2 AMBP SLC28A1 PKP1 CDH17 SHCBP1L NOX1 PSMC3IP SFTPA1 SFTPA2 PROC CTRC BRI3BP CDX2 VIL1 SFN MUC15 LRRC4B NBPF15 SMC1B ADIRF FOXL1 HOXB13 GPM6B GJB5 BNC1 RASIP1 KRT6A FFAR1 DLX6 NPC2 PRLR PNLIPRP1 CTRB2 KLHL14 SNCG APOC2 POU2F1 IRX5 ZNF503 CDC42EP1 PKD2 KRT14 XBP1 ZBED2 PLA2G2F TRPS1
Column: Table_2.xlsx-genes_from_100_cvs-CV36

Genes (134): LMX1B STEAP2 ZFP92 GPA33 HOXD4 SFTA2 KCNK15 RUBCNL PKD2 ZNF503 SLC28A1 KLHL14 GPR27 STX18 KRT5 INS ZBTB7A SERPINB4 NPC2 NKX2-1 CUZD1 SERPINA10 SOX17 PPP2R2B EFHD1 PRLR NBPF15 UPK2 SERPINB3 APOC2 SHCBP1L ASRGL1 APOB NKX3-1 KLK3 CTNND2 NAPSA TRABD2A SLC22A2 FEZ1 ICAM1 TARP GJB5 CASR POU2F1 GATA6 ROS1 ASGR1 CYSTM1 F2 GNL3L REEP2 BCAM CTRB1 LAMP3 SMC1B NOX1 KRT6A LPCAT1 MCU DLX6 CCNJL XAGE1B CDH17 CDX2 BNC1 CTRB2 KLK2 PIAS1 TRPS1 GPR35 APLP2 KLK4 TMPRSS2 CCDC198 FFAR1 UPK1A IRX5 FBXO17 GATA3 FOXL1 RASIP1 ZFPM1 PLA2G2F SFN ADIRF SLC3A1 PROC EPHX3 SYT11 CACNG7 SLC35D4 ARHGAP23 VIL1 GALNT14 DLX5 LRRC4B KRT14 GPM6B ZBED2 XBP1 TFAP2A BAALC AMBP CERS3 ARHGEF33 WT1 KRT7 TMEM140 CDX1 ASGR2 PPARG HHEX HEPH MUC15 BRI3BP SNCG SFTPA1 SFTPB CTSB CNDP2 DAPK2 TBC1D9 VTN PRSS3 LCN12 ITIH1 HOXB13 PNLIPRP1 PRAC2 SLC45A3 PKP1 DAB2 TSHR
Column: Table_2.xlsx-genes_from_100_cvs-CV37

Genes (135): PROC CASR SYT11 GATA6 SFTA2 GATA3 GPM6A TRABD2A F2 SLC28A1 EFHD1 CTSB TRPV6 PLA2G2F TSHR KRT6B CDX2 REEP2 QKI LMX1B GPM6B TBC1D9 CUZD1 CTRB2 TRPS1 APLP2 KLK3 NOX1 INS ZFP92 CCNJL KRT14 NAPSA PPP2R2B FBXO17 SFTPB ASRGL1 FEZ1 VIL1 DLX5 GPA33 ZNF503 WT1 LAMP3 ROS1 APOC2 TMPRSS2 SLC45A3 GNL3L SERPINA10 KLK2 SLC35D4 ITIH1 PRAC2 LCN12 GPR27 SLC3A1 CDX1 GJB5 NBPF15 ZFPM1 CDC42EP1 EPHX3 NKX2-1 HOXB13 SOX17 ARHGAP24 CTRC UPK2 DAB2 CCDC198 KRT5 RASIP1 ARHGEF33 GRHL3 ADIRF AMBP ZBTB7A CENPW SFTPA2 KRT6A KLHL14 SHCBP1L CNDP2 CACNG7 SLC22A2 APOB PPARG ICAM1 XBP1 PRSS3 GALNT14 SFN KCNK15 NKX3-1 STEAP2 SERPINB4 FOXL1 CDH17 ASGR2 LPCAT1 ZBED2 TMEM140 HEPH MUC15 SFTPA1 HHEX SMC1B VTN DLX6 BRI3BP TFAP2A SNCG SERPINB3 STX18 GPR35 NPC2 MCU BNC1 ASGR1 POU2F1 BCAM PIAS1 CTRB1 PNLIPRP1 KRT7 UPK1A RUBCNL DAPK2 PRLR HOXD4 IRX5 LRRC4B KLK4 PKP1
Column: Table_2.xlsx-genes_from_100_cvs-CV38

Genes (134): NOX1 ASGR2 KRT14 EFHD1 KCNK15 SLC45A3 APOB SFTPA1 NAPSA CDX2 ICAM1 SLC22A2 HOXD4 SFTPB KCNK16 KLK4 KLK2 HEPH ZNF503 IRX5 LRRC4B AMBP MCU ZFP92 LCN12 RASIP1 FOXL1 CHST4 KLHL14 GNL3L ASGR1 NPC2 BAALC PPARG APLP2 PROC STEAP2 CCDC198 WT1 UPK1A STX18 GPA33 DAPK2 CACNG7 ROS1 GATA6 RNF43 SHCBP1L ADIRF SNCG PLA2G2F ITIH1 FEZ1 TBC1D9 SOX17 PRAC2 TRPS1 DLX5 FBXO17 RXRG SMC1B TMPRSS2 LPCAT1 TMEM140 CDKN2A GALNT14 SLC37A4 SERPINA10 CASR KRT6B ZNF552 KLK3 GPM6B HHEX ZBED2 KRT6A CTSB BCAM SFTA2 RAI14 GRHL3 BNC1 GPR35 SFN TAF3 CDC42EP1 CDX1 PRLR BRI3BP SLC3A1 CTRB1 KRT5 SLC35D4 LMX1B UPK2 KRT7 HOXB13 SYT11 FFAR1 PKP1 INS SFRP5 CENPW DLX6 TSHR TRABD2A PPP2R2B CNDP2 SERPINB4 APOC2 SERPINB3 LAMP3 CDH17 REEP2 PRAME VTN QKI VIL1 NKX3-1 CTRB2 GATA3 XBP1 SLC28A1 F2 CCNJL GPR27 POU2F1 MUC15 ASRGL1 ZFPM1 TRPV6 DAB2 ZBTB7A GJB5
Column: Table_2.xlsx-genes_from_100_cvs-CV39

Genes (134): KLHL14 ASRGL1 KLK2 APOC2 SLC28A1 UPK1A FEZ1 HOXB13 PRSS3 NKX2-1 GNL3L SHCBP1L BNC1 ICAM1 APLP2 SFN ASGR1 HEPH LPCAT1 CUZD1 BRI3BP GPA33 CDC42EP1 TSHR KRT5 INS DLX6 KRT6B CDX2 GJB5 TMPRSS2 SFTA2 CTRB2 CCDC198 GATA3 SYT11 EPS8L3 DAPK2 NKX3-1 SLC35D4 ROS1 PLA2G2F SOX17 NPC2 ZNF503 SNCG FFAR1 MUC15 GPR35 PKP1 SFTPB ITIH1 SERPINB3 ZBED2 PRLR ZBTB7A PKD2 TAF3 BCAM SERPINB4 TRABD2A IRX5 ASGR2 LCN12 NBPF15 NAPSA SLC22A2 LMX1B GPR27 SLC3A1 RASIP1 ZFP92 AMBP SFTPA2 ARHGAP23 KRT6A SMC1B CDX1 KRT14 GATA6 STEAP2 ZFR2 F2 TRPS1 BAALC SERPINA10 CCNJL HHEX FBXO17 GALNT14 HOXD4 VTN MCU KRT7 DAB2 LRRC4B CASR POU2F1 CTRB1 PPARG SFTPA1 GPM6B RDH11 KLK4 TMEM140 CACNG7 CDH17 WT1 NOX1 VIL1 PRAC2 ARHGEF33 PROC CNDP2 KCNK15 PPP2R2B DLX5 TFAP2A QKI UPK2 LAMP3 CTSB ADIRF ZFPM1 FOXL1 XBP1 SLC45A3 APOB TBC1D9 KLK3 EFHD1 STX18 PNLIPRP1 REEP2
Column: Table_2.xlsx-genes_from_100_cvs-CV40

Genes (135): EFHD1 FBXO17 HEPH BRI3BP POU2F1 APLP2 PROC GRHL3 KRT5 ASRGL1 SFTPA1 SFTPA2 CTRC GATA3 FFAR1 NAPSA KRT7 SERPINB3 GJB5 ZFP92 ADIRF CDX2 PPARG UPK1A SHCBP1L CCDC198 TAF3 LMX1B ZBTB7A ASGR2 SERPINB4 PRAC2 KRT6A TBC1D9 GPR35 KLK4 GATA6 NKX2-1 DLX5 ICAM1 CTRB1 PKD2 STEAP2 DLX6 SLC28A1 PIAS1 TARP TMPRSS2 CDX1 CACNG7 RUBCNL ZFPM1 SMC1B CCNJL ITIH1 HHEX CNDP2 NPC2 CASR APOC2 KRT6B NOX1 APOB LCN12 SOX17 PSMC3IP ASGR1 MUC15 XBP1 TRPS1 SLC45A3 RASIP1 LAMP3 STX18 SFTA2 TSHR KLK2 SFTPB CTNND2 CTRB2 SLC22A2 KLK3 PNLIPRP1 CTSB SLC3A1 SLC35D4 GNL3L PLA2G2F SFN ROS1 GPA33 INS MSX1 BCAM CDH17 FOXL1 SERPINA10 PRLR GALNT14 BNC1 KCNK15 ZNF503 GPR27 HOXB13 VIL1 BAALC DAB2 LRRC4B TFAP2A CENPW SNCG PPP2R2B FEZ1 NKX3-1 UPK2 LPCAT1 MCU WT1 GPM6B TRABD2A TMEM140 KLHL14 HOXD4 PKP1 ZBED2 IRX5 VTN CDKN2A REEP2 CELA2B AMBP KRT14 SYT11 DAPK2 F2
Column: Table_2.xlsx-genes_from_100_cvs-CV41

Genes (134): LRRC4B PRAC2 GPR35 ZBTB7A CDX2 CTRB2 CPA2 INS HEPH ZFPM1 PNLIPRP1 UPK1A KRT5 NAPSA CTRB1 CDH17 SMC1B SLC3A1 PLA2G2F KLK2 SLC22A2 BRI3BP ARHGEF33 ICAM1 NPC2 CASR KRT14 NFATC2 EFHD1 MUC15 ITIH1 SHCBP1L SFTPA1 ZFP92 SFTA2 NOX1 HOXD4 EPHX3 GATA3 BNC1 TMPRSS2 KLK4 TAF3 ASGR1 SERPINA10 XBP1 HOXB13 VIL1 DLX5 LCN12 PRSS3 GPR27 CCNJL GRHL3 LMX1B SOX17 APOC2 CCDC198 TRPS1 CACNG7 TRABD2A PKD2 VTN TMEM140 GPM6B KRT6A SLC45A3 SERPINB3 FFAR1 LPCAT1 CDX1 NBPF15 MCU HHEX PPP2R2B EPS8L3 KLK3 REEP2 BAALC CNDP2 APLP2 STX18 GPA33 GJB5 POU2F1 SFTPB DAPK2 STEAP2 PROC SERPINB4 DAB2 ASGR2 TBC1D9 PPARG APOB SLC28A1 FEZ1 FBXO17 ROS1 CTNND2 ARHGAP23 IRX5 GNL3L PRLR SFN ASRGL1 GALNT14 WT1 CTSB KLHL14 PKP1 NKX3-1 TRPV6 UPK2 LAMP3 ZBED2 AMBP SFTPA2 TFAP2A RBM38 GATA6 SYT11 BTBD16 SNCG DLX6 F2 SLC35D4 NKX2-1 TSHR FOXL1 ADIRF KCNK15 ZNF503 CENPW
Column: Table_2.xlsx-genes_from_100_cvs-CV42

Genes (135): NKX2-1 ICAM1 GPM6B KRT6A NFATC2 PROC SHCBP1L CCNJL BRI3BP REEP2 ZBED2 KLK4 ZBTB7A TMPRSS2 ASRGL1 XBP1 FBXO17 SLC3A1 PPARG HOXB13 CASR CHST4 TRPS1 GPA33 ARHGEF33 SLC22A2 GRHL3 HHEX PKD2 ZFPM1 ZNF503 NKX3-1 FEZ1 SERPINA10 CENPW CTNND2 GALNT14 PKP1 TRABD2A NPC2 UPK1A DAPK2 SFTPA1 MUC15 HEPH SLC35D4 BNC1 LAMP3 SYT11 TMEM140 EFHD1 GJB5 WT1 ITIH1 RASIP1 CDX1 ROS1 CTRB1 PIAS1 HOXD4 AMBP POU2F1 CACNG7 TFAP2A UPK2 PRAC2 FFAR1 CTSB ADIRF EPS8L3 SERPINB4 LCN12 SNCG DLX5 ZFP92 KRT7 SMC1B GPR27 GNL3L KRT5 KCNK15 KRT6B LMX1B FOXL1 DLX6 CTRB2 SOX17 APOH NOX1 NAPSA TAF3 PPP2R2B ASGR2 TBC1D9 SFN ASGR1 GATA3 GPR35 KLK2 CUZD1 STX18 TSHR LPCAT1 BCAM KLK3 KLHL14 SLC45A3 SFTPB IRX5 CDX2 NBPF15 CCDC198 KRT14 DAB2 EPHX3 SERPINB3 TARP INS GATA6 SLC28A1 VIL1 LRRC4B GPM6A VTN PLA2G2F APLP2 CDH17 STEAP2 APOC2 PRLR CNDP2 GCG F2 RAI14 SFTA2
Column: Table_2.xlsx-genes_from_100_cvs-CV43

Genes (134): NKX2-1 SFTPB BCAM APOC2 KLK4 LMX1B SLC3A1 ASGR1 CCDC198 XBP1 FOXL1 GATA3 TBC1D9 ITIH1 TRPV6 HEPH SLC35D4 AMBP ROS1 CCNJL PIAS1 SFTA2 GNL3L FBXO17 STX18 GPR27 VTN ZFPM1 PRLR GPM6B PRAME TMPRSS2 CTRB1 CDX1 HOXD4 LCN12 F2 DLX5 ADIRF CTSB CDH17 STEAP2 WT1 PKP1 KLK2 ASRGL1 TSHR KLK3 POU2F1 LAMP3 APLP2 VIL1 GPA33 CACNG7 LPCAT1 KRT6A UPK1A FEZ1 KRT14 NKX3-1 ASGR2 ZNF503 CDX2 MUC15 PROC BAALC SFN ICAM1 SFTPA1 NPC2 ZBED2 UPK2 HOXB13 EFHD1 EPS8L3 ZFP92 TRABD2A TRPS1 NAPSA KRT5 KLHL14 SNCG TMEM140 DAB2 GATA6 SLC28A1 CNDP2 GJB5 PLA2G2F LRRC4B INS KCNK15 SERPINA10 NOX1 IRX5 HHEX CELA2B SLC45A3 PRAC2 REEP2 SLC22A2 SYT11 CASR SOX17 APOB SHCBP1L PPP2R2B ZBTB7A CHST4 PPARG NFATC2 SMC1B PKD2 BRI3BP GPM6A RASIP1 KRT6B GPR35 PNLIPRP1 DLX6 FFAR1 GALNT14 DAPK2 TFAP2A MCU SFTPD SERPINB3 GRHL3 KRT7 CTRB2 SERPINB4 BNC1 EPHX3 CENPW
Column: Table_2.xlsx-genes_from_100_cvs-CV44

Genes (133): KLK3 DLX5 FBXO17 CUZD1 KCNK15 ADIRF KRT7 CDX1 SLC45A3 KRT5 LAMP3 IRX5 FOXL1 SLC3A1 ZBED2 CTRC BRI3BP GNL3L EFHD1 KRT14 CDX2 APOC2 NKX3-1 CCDC198 XBP1 MUC15 APLP2 GPR35 ZBTB7A DLX6 NOX1 ASGR1 GPM6B RUBCNL PSMC3IP F2 ZFP92 DAB2 DAPK2 CERS3 HOXB13 NKX2-1 SLC22A2 HHEX GPA33 KRT6A ASRGL1 STEAP2 FEZ1 WT1 MCU BAALC LMX1B ARHGAP23 RASIP1 VTN BNC1 UPK2 TRPS1 TMPRSS2 CELA2B CDC42EP1 TSHR CTRB1 ZFPM1 PLA2G2F AMBP SERPINB3 INS XAGE1B PRAC2 SHCBP1L SLC16A4 HOXD4 SFTPB ROS1 SOX17 GATA6 SLC28A1 STX18 APOB CTRB2 SERPINA10 SNCG KLK4 NAPSA TMEM140 POU2F1 LPCAT1 SLC35D4 SYT11 PROC PRLR LCN12 REEP2 ITIH1 KLK2 CDH17 BCAM ZNF552 CTSB SMC1B PKP1 PPARG CACNG7 NFATC2 ZNF503 SFTA2 PPP2R2B TRPV6 VIL1 CTNND2 GPR27 HEPH CCNJL GRHL3 GATA3 LRRC4B KLHL14 GJB5 CNDP2 ASGR2 CASR TRABD2A NPC2 CENPW PNLIPRP1 GALNT14 TBC1D9 ICAM1 SFN COL6A5 SERPINB4
Column: Table_2.xlsx-genes_from_100_cvs-CV45

Genes (135): ZFPM1 SFTPA1 KRT6A KRT7 TMPRSS2 ICAM1 VIL1 GALNT14 RAI14 ZFR2 VILL DAPK2 GNL3L GATA3 SMC1B GPA33 FEZ1 GPM6B RNF43 SHCBP1L KLK3 APOC2 HEPH TARP SNCG TBC1D9 ASGR2 SFN TRABD2A TRPS1 AMBP GPR35 NOX1 CASR UPK2 F2 GJB5 SLC3A1 ADIRF APLP2 NAPSA SERPINB4 PPARG QKI PRLR ZBTB7A GRHL3 HOXB13 POU2F1 REEP2 CDH17 SLC45A3 LCN12 CHST4 SLC22A2 CTRB2 BRI3BP TMEM140 LPCAT1 FFAR1 ZFP92 KLK4 NBPF15 TFAP2A SLC28A1 CACNG7 DLX6 UPK1A SERPINA10 MCU KCNK15 FOXL1 DLX5 KRT6B PRAC2 EFHD1 NKX3-1 PKP1 SFTA2 STEAP2 NPC2 XBP1 GATA6 NKX2-1 ROS1 SERPINB3 LRRC4B INS STX18 GPM6A ITIH1 PRSS3 LMX1B KRT5 CDKN2A BCAM GPR27 DAB2 IRX5 TAF3 PPP2R2B CTSB TSHR VTN SYT11 SFTPB PKD2 CCNJL CDX1 CTRB1 ARHGEF33 RASIP1 LAMP3 KLK2 APOB NFATC2 FBXO17 WT1 HOXD4 CNDP2 ZNF503 KLHL14 SLC35D4 CDX2 PROC SOX17 KRT14 ASGR1 BNC1 PLA2G2F ZBED2 MUC15 CCDC198 HHEX ASRGL1
Column: Table_2.xlsx-genes_from_100_cvs-CV46

Genes (134): HEPH SFN ZBTB7A ROS1 CDH17 ADIRF VTN PKP1 BCAM SHCBP1L KLK4 AMBP SOX17 ZFP92 GPR27 NAPSA PPP2R2B HOXD4 TMPRSS2 FFAR1 RASIP1 POU2F1 SNCG GNL3L CDX2 APOB CNDP2 HHEX GPR35 LAMP3 GJB5 GALNT14 TRPV6 EPS8L3 KLHL14 ASRGL1 ZFPM1 SLC28A1 CASR CTRB2 PNLIPRP1 SERPINB3 TMEM140 KLK2 ARHGAP23 CDC42EP1 CTRB1 WT1 CTNND2 EFHD1 UPK2 PSMC3IP PPARG SFTPB SFTA2 GATA3 FBXO17 GPA33 LMX1B KRT14 BRI3BP LCN12 SYT11 HOXB13 PIAS1 MCU PRLR XBP1 CUZD1 TFAP2A TRPS1 ICAM1 ITIH1 KRT5 REEP2 APOC2 SLC35D4 LPCAT1 PROC SLC3A1 PRAC2 DAPK2 DLX6 SLC22A2 MUC15 TBC1D9 STEAP2 CCDC198 KRT7 ZBED2 PLA2G2F XAGE1B NPC2 INS VIL1 FOXL1 CTSB DLX5 STX18 GATA6 DAB2 F2 RXRG MSX1 ZNF503 IRX5 BNC1 APLP2 TSHR SLC45A3 KRT6B KLK3 SERPINA10 KCNK15 NOX1 SERPINB4 SFTPA2 ASGR1 CDX1 GPM6B CACNG7 SFTPA1 KRT6A NKX3-1 LRRC4B UPK1A PRSS3 SMC1B TRABD2A ARHGEF33 ASGR2 QKI ARHGAP24 FEZ1
Column: Table_2.xlsx-genes_from_100_cvs-CV47

Genes (134): TARP DLX5 GATA3 SHCBP1L HOXD4 SLC22A2 HEPH EFHD1 ASGR1 GPR27 PRAC2 APLP2 QKI TRPS1 SLC28A1 ZNF503 SLC37A4 PPARG NOX1 KCNK15 FEZ1 TFAP2A SERPINB3 F2 RBM38 SFN VTN ZBTB7A FBXO17 PNLIPRP1 CDKN2A CTSB NKX2-1 LPCAT1 VIL1 MCU CNDP2 NPC2 NKX3-1 CUZD1 KRT6B CCDC198 SNX31 UPK1A SFTA2 LCN12 BNC1 STEAP2 ASRGL1 HOXB13 ZFPM1 CTRB2 CDX1 XBP1 APOC2 GPM6B LAMP3 SFTPA1 XAGE1B CDC42EP1 SOX17 KLK3 REEP2 INS GATA6 ICAM1 GJB5 SERPINA10 TBC1D9 KRT6A DLX6 SMC1B GPA33 HHEX AMBP CASR KLHL14 RASIP1 GPR35 CCNJL ARHGEF33 CACNG7 POU2F1 ZBED2 UPK2 BRI3BP GPM6A KLK4 DAB2 TAF3 PRSS3 NAPSA KCNK16 TMEM140 SLC45A3 SNCG PLA2G2F PKP1 SLC35D4 LMX1B FOXL1 APOB CDX2 ROS1 SYT11 CTRB1 IRX5 WT1 TMPRSS2 PRLR CDH17 ASGR2 PROC KRT14 DAPK2 SFTPB PPP2R2B EPS8L3 SLC3A1 STX18 GRHL3 TSHR ZFP92 ITIH1 LRRC4B MUC15 PRAME ADIRF KLK2 SERPINB4 KRT5 TRABD2A GNL3L GALNT14
Column: Table_2.xlsx-genes_from_100_cvs-CV48

Genes (135): PPP2R2B UPK1A GNL3L GRHL3 TSHR BRI3BP SNCG CDX2 SERPINA10 LPCAT1 POU2F1 SFTA2 KLK4 CDC42EP1 ARHGAP23 DAPK2 SFTPB LMX1B BAALC KLK2 ICAM1 GPM6B CACNG7 HOXD4 VTN FBXO17 GPA33 SLC35D4 PRAC2 KRT7 DLX6 APOB APLP2 UPK2 CTRB1 GJB5 SERPINB3 GPR27 ZNF503 HOXB13 F2 CCNJL ASGR1 TRPV6 CASR LRRC4B NFATC2 GALNT14 TMPRSS2 CUZD1 WT1 TBC1D9 CTRC NKX2-1 CNDP2 PROC STEAP2 VIL1 EFHD1 SFTPA2 CCDC198 CTRB2 PNLIPRP1 ROS1 BCAM INS TRPS1 FOXL1 KLK3 DAB2 PPARG AMBP STX18 KRT5 NKX3-1 SFTPA1 SYT11 XBP1 BNC1 NPC2 NBPF15 TMEM140 EPS8L3 PKD2 MUC15 NAPSA NOX1 ZFP92 KLHL14 PRLR GATA6 PKP1 ZNF552 RASIP1 ZFPM1 ZBED2 SLC3A1 LCN12 CDX1 KRT6A ASGR2 SHCBP1L PLA2G2F SERPINB4 IRX5 GPR35 ADIRF ITIH1 CTSB HEPH KRT14 KRT6B REEP2 FEZ1 FFAR1 KCNK15 CENPW SFN SOX17 TRABD2A HHEX SLC28A1 GATA3 ASRGL1 DLX5 CTNND2 CDH17 ZBTB7A APOC2 MCU LAMP3 SLC22A2 SLC45A3 PSMC3IP SMC1B
Column: Table_2.xlsx-genes_from_100_cvs-CV49

Genes (132): ARHGEF33 TBX5 HOXD4 SLC35D4 KRT5 GPA33 PRAC1 ICAM1 MUC15 GPR27 KLK3 GNL3L ZNF503 CTNNAL1 LCN12 SERPINB4 SLC16A4 HEPH KLHL14 LRRC4B KRT14 SLC3A1 SLC28A1 CDX1 CACNG7 CCNJL RASIP1 MCU EPS8L3 SYT11 STEAP2 TRABD2A KCNK15 PRLR GALNT14 HHEX SHCBP1L CTRC SERPINB3 ASGR1 KLK2 GATA3 CNDP2 FBXO17 XBP1 GATA6 AMBP DLX5 LMX1B VIL1 ASGR2 ZFPM1 ZBED2 VTN TBC1D9 REEP2 SLC45A3 TMEM140 INS PPP2R2B TSHR WT1 POU2F1 SFN LAMP3 CDH17 SMC1B PSMC3IP ASRGL1 CUZD1 BNC1 SOX17 ROS1 FOXL1 TFAP2A PROC SFTPB CCDC198 APOB TRPS1 CTRB1 PPARG DAPK2 F2 LPCAT1 FEZ1 SERPINA10 CTNND2 ZFP92 KRT7 GPR35 STX18 CASR FFAR1 DLX6 APLP2 SFTA2 CTRB2 GPM6B SNCG KRT6B NPC2 NKX3-1 GRHL3 SFTPA1 PLA2G2F ITIH1 ZBTB7A CDC42EP1 IRX5 TMPRSS2 KLK4 APOC2 EFHD1 UPK1A NOX1 NAPSA SLC22A2 DAB2 PKP1 CDX2 BAALC PIAS1 CTSB ADIRF UPK2 BRI3BP KRT6A HOXB13 GJB5 BCAM PRAC2
Column: Table_2.xlsx-genes_from_100_cvs-CV50

Genes (134): TMEM140 EFHD1 SYT11 NKX3-1 CDX1 SFTA2 BAALC DAPK2 PPARG PSMC3IP LAMP3 CDC42EP1 SFTPA1 GNL3L TRPS1 NBPF15 ITIH1 CHST4 KLK2 SLC3A1 GALNT14 TSHR APOB ASGR2 CENPW GJB5 CCNJL GPM6B GATA6 ASRGL1 FFAR1 KCNK15 KLK4 PLA2G2F TMPRSS2 HEPH VIL1 DAB2 BCAM TBC1D9 RAI14 SFTPB CCDC198 LCN12 ZFPM1 CPA2 CTSB CTRB1 PRLR LPCAT1 PNLIPRP1 MCU CNDP2 MUC15 FOXL1 PKP1 FBXO17 ZNF552 GPR35 CYSTM1 ZBTB7A PROC UPK2 GPR27 SMC1B REEP2 XBP1 TRPV6 UPK1A KRT5 SERPINB4 ICAM1 F2 LRRC4B ZBED2 INS ASGR1 VTN DLX5 STX18 CTRB2 IRX5 KLK3 HHEX BNC1 SHCBP1L POU2F1 ADIRF SERPINA10 KRT6B STEAP2 PKD2 AMBP APOC2 PPP2R2B WT1 FEZ1 ROS1 TRABD2A SLC45A3 GATA3 NKX2-1 SLC28A1 HOXD4 DLX6 CDH17 SERPINB3 SLC22A2 BRI3BP GPA33 SOX17 CTNND2 SNCG NPC2 SLC35D4 SFN HOXB13 RASIP1 KRT6A GRHL3 CACNG7 KRT7 ZFP92 CDX2 RNF43 CASR PRAC2 LMX1B NOX1 APLP2 ZNF503 KRT14 NAPSA KLHL14
Column: Table_2.xlsx-genes_from_100_cvs-CV51

Genes (134): SLC22A2 SERPINB3 SFN NOX1 PLA2G2F SFTA2 TRPS1 GATA3 ROS1 SNCG VTN TRPV6 ASGR1 SHCBP1L DAPK2 REEP2 CDX2 UPK2 CDH17 SNX31 SFTPA2 BAALC KLHL14 MUC15 ASRGL1 TSHR SFTPA1 GPM6B PROC CCNJL RASIP1 CYSTM1 NFATC2 PPARG GPR35 CCDC198 APOC2 GJB5 NKX2-1 SERPINB4 GPR27 POU2F1 DLX5 DLX6 ADIRF TFAP2A APOB KRT6B PRSS3 CTRB1 SOX17 LRRC4B KRT7 SLC28A1 GALNT14 STEAP2 TRABD2A ITIH1 ZNF503 AMBP CUZD1 GATA6 FEZ1 CTRC KLK2 HEPH NKX3-1 CTRB2 EPS8L3 PKP1 SLC35D4 TMPRSS2 KCNK15 LMX1B CDX1 UPK1A LAMP3 ZBED2 VIL1 EPHX3 TBC1D9 LPCAT1 HHEX HOXB13 CTSB SERPINA10 HOXD4 SLC45A3 PRLR ICAM1 ZFPM1 ZFP92 IRX5 PKD2 BNC1 PRAC2 APLP2 GRHL3 XBP1 INS NPC2 TMEM140 KRT14 GNL3L WT1 SYT11 PNLIPRP1 SLC3A1 EFHD1 CASR FOXL1 PIAS1 LCN12 ASGR2 ZBTB7A CENPW SMC1B DAB2 FBXO17 NAPSA STX18 BCAM GPA33 PPP2R2B KRT6A BRI3BP KLK3 CTNND2 SFTPB KRT5 KLK4 CACNG7 F2 CNDP2
Column: Table_2.xlsx-genes_from_100_cvs-CV52

Paper: PMC7419649 (part 2 of 4)
